Paper: PMC13503855
Gene lists read by software from the paper's tables and supplementary files (Rummagene). Names were converted to human gene symbols, whatever the organism studied; row order is not kept.

Column: 41598_2026_52528_MOESM1_ESM.pdf-1-KLRB1
Genes (11): C5AR1 CD14 CD19 CD68 IL3RA JCHAIN KLRF1 LYZ MS4A1 NCR1 NCR3

Column: 41598_2026_52528_MOESM2_ESM.pdf-0-ZNF683
Genes (51): ANXA1 B2M CAPG CCL3 CCL4 CCL5 CD44 CD52 CMC1 CST7 CXCR4 CYBA DDIT3 DNAJB1 EMP3 FCGR3A FGFBP2 GAPDH GZMB GZMH GZMK HLA-DRB1 HSP90AA1 HSPA1A HSPA1B IFNG ITGB2 ITM2C JUN KLF6 KLRC2 KLRF1 KRT81 KRT86 LGALS1 MT-ND4 MT2A NKG7 PLAC8 PRF1 PTGDS RBPJ RGS1 RPL13A RPL41 RPS27 SPON2 STMN1 TMSB10 XCL1 XCL2

Column: 41598_2026_52528_MOESM4_ESM.pdf-4-CAPG
Genes (69): BRK1 CD247 CD74 CD96 CNBP CTSA EIF1 EIF4G2 ELF1 FAU FKBP5 H3-3B HCST HLA-A HLA-B HLA-DPB1 HLA-DRB1 HOPX HSPD1 ICAM3 IFITM2 ITGB1 ITGB2 KLRC1 KLRC2 KLRD1 LY6E MACF1 MCL1 MT-ATP6 MT-CO2 MT-CO3 MT-CYB MT-ND1 MYDGF MYL12A NAP1L4 NDUFB1 OSTF1 PABPC1 PARP8 PEBP1 PIN1 PPP1CB PRPF38A PRRC2C PTMA PTPRC RPL15 RPL21 RPL39 RPL4 RPLP0 RPLP1 RPS17 RPS2 RPS26 RPS27 RPS29 SERP1 SET SLC25A5 SRRM1 TBCB TENT5C TMIGD2 TRABD VAPA ZFP36

Column: 41598_2026_52528_MOESM4_ESM.pdf-5-YPEL5
Genes (36): APMAP ARL4C ARPC5L BCAP31 CCL3 CD160 CIRBP CMC1 CST7 CYCS FCGR3A FOS GIMAP4 GIMAP7 GPSM3 GZMA GZMB GZMH GZMK IER2 IL32 ITM2C KLRF1 LBH LIMD2 MAPK1 MT-ND2 NCR3 NKG7 PHB1 PTGER2 SLC37A4 SMPD3 SPON2 TUBA4A UCP2
